Paper: PMC4288173 (part 1 of 3)
Gene lists read by software from the paper's tables and supplementary files (Rummagene). Names were converted to human gene symbols, whatever the organism studied; row order is not kept.

Column: supp_gku1278_nar-02107-v-2014-File010.xlsx-Total_top_80-test_id
Caption: SUPPLEMENTARY DATA
Genes (2109): AACS AARSD1 ABCA2 ABCA3 ABCC10 ABCD1 ABCD4 ABHD11 ABHD15 ABI1 ABLIM2 ABRAXAS1 ABTB1 ABTB2 ABTB3 ACAD11 ACADS ACADVL ACAP3 ACBD5 ACD ACOT11 ACOT9 ACOX1 ACSL3 ACSS2 ACTA2 ACTR1B ACTR2 ACY1 ACYP1 ADAMTS1 ADAMTS13 ADAMTSL4 ADAP1 ADCK1 ADCY6 ADGRG2 ADGRG6 ADGRL1 ADGRL3 ADI1 ADNP ADORA2A ADPGK ADPRHL1 ADPRM ADRA1B ADSS1 AFTPH AGAP1 AGAP3 AGO1 AGO2 AGPAT2 AGRN AGTRAP AHNAK AHR AIF1L AIFM2 AJUBA AK3 AK8 AKAP10 AKAP11 AKAP13 AKAP9 ALDH16A1 ALDH1B1 ALDH1L2 ALDOA ALG10 ALG12 ALG13 ALG3 ALKBH2 ALPL ALYREF AMACR AMPD2 ANK3 ANKMY2 ANKRD13D ANKRD16 ANKRD50 ANKRD52 ANKRD6 ANKZF1 ANXA11 ANXA3 AOPEP AP1G2 AP1S2 AP2A1 AP3M1 AP5S1 AP5Z1 APAF1 APBA3 APBB1 APBB2 APBB3 APC APCDD1 APLN APLP1 APTX AQR ARAP1 ARF3 ARFGEF2 ARHGAP17 ARHGAP19 ARHGAP32 ARHGAP33 ARHGAP42 ARHGAP5 ARHGAP8 ARHGEF10L ARHGEF2 ARHGEF6 ARHGEF9 ARID4A ARID4B ARID5A ARID5B ARL5B ARMC2 ARMC8 ARMCX1 ARMCX5 ARMCX6 ARRB1 AS3MT ASAH1 ASB13 ASCC3 ASF1B ASH1L ASL ASNS ASRGL1 ASTN2 ATAD5 ATE1 ATF5 ATF7 ATF7IP ATF7IP2 ATG10 ATG2A ATG4A ATL2 ATL3 ATM ATOH8 ATP11B ATP12A ATP13A3 ATP2C1 ATP5F1D ATP5MC1 ATP6V0E2 ATP6V1E2 ATRN ATRX ATXN3 ATXN7 AUTS2 AVEN AZIN1 B3GAT3 B3GNT2 B4GALNT1 B9D1 BACE1 BACH1 BAG2 BARX2 BAX BBX BCAM BCAP29 BCAS4 BCCIP BCDIN3D BCKDHA BCL11A BCL2L13 BCS1L BDNF BDP1 BECN1 BFSP1 BHLHE41 BICC1 BICRA BIN1 BIN3 BLTP3B BMP4 BOC BOLA2 BORCS5 BORCS8 BPTF BRAF BRCA2 BRD10 BRD3OS BRD9 BRF1 BROX BSCL2 BTN2A2 BTN3A2 BZW2 C11orf68 C11orf96 C12orf76 C15orf40 C19orf47 C1orf122 C1orf198 C1orf50 C1orf54 C20orf141 C21orf91 C22orf39 C4orf33 C8orf82 CA12 CA2 CABIN1 CABLES1 CABYR CACFD1 CACNB3 CACTIN CAD CADPS2 CALCOCO1 CALML4 CAMK2G CAMK2N2 CAMSAP1 CAMSAP3 CAPN5 CAPNS1 CAPRIN2 CARD10 CARS1 CASK CASKIN2 CASP4 CASP8 CASP8AP2 CAV2 CAVIN1 CBARP CBR3 CBS CBX6 CBX7 CCBE1 CCDC106 CCDC122 CCDC126 CCDC150 CCDC167 CCDC177 CCDC18 CCDC3 CCDC32 CCDC57 CCDC61 CCDC66 CCDC69 CCDC71 CCDC8 CCDC85B CCDC86 CCDC91 CCDC92 CCDC93 CCDC97 CCM2 CCN1 CCNDBP1 CCNG1 CCNH CCP110 CCS CCSER2 CD109 CD24 CD276 CD320 CD44 CD55 CDC25B CDC25C CDC42EP2 CDC42EP3 CDH13 CDH23 CDH4 CDIP1 CDK11A CDK11B CDK14 CDK20 CDK5R1 CDK5RAP1 CDK5RAP3 CDKL1 CDKN3 CEBPB CELF2 CEMIP2 CENATAC CENPB CENPM CENPS-CORT CEP152 CEP250 CEP295 CEP350 CEP43 CEP97 CES3 CFAP251 CFAP300 CHAC1 CHCHD10 CHCHD4 CHD2 CHD3 CHD8 CHFR CHIC1 CHKA CHKB CHML CHMP2A CHMP6 CHN1 CHPF CHRNA5 CHST14 CHST7 CHTF18 CHTOP CIAO2A CIMAP1D CISD3 CIT CITED1 CLASP1 CLASP2 CLBA1 CLCN2 CLCN6 CLIP1 CLK1 CLK2 CLMB CLN5 CLOCK CLSPN CLYBL CMBL CMTM7 CNN1 CNN2 CNNM2 CNTFR CNTRL CNTROB COA4 COCH COL12A1 COL13A1 COL26A1 COL2A1 COL4A5 COL9A3 COLEC12 COMMD1 COMMD3 COMMD9 COMT COQ8B CORO1B CPEB4 CPLANE2 CPSF1 CPSF4 CPT1B CPT1C CRAMP1 CREB3L2 CREB3L4 CREBRF CREG1 CRIM1 CRLF1 CRY2 CRYL1 CSF1 CSKMT CSNK1G3 CSPP1 CSTF3 CTBP2 CTDSPL CTDSPL2 CTNNBIP1 CTNS CTSB CTSL CTSO CTU1 CTXN1 CUL2 CUL7 CUX1 CXCL12 CXXC5 CXorf38 CYB561A3 CYB561D2 CYB5D2 CYB5R5 CYP26B1 CYP2E1 CYREN CYRIB CYSRT1 CYTH3 DALRD3 DCAF17 DCPS DCTPP1 DDAH1 DDX11 DDX28 DDX39A DDX41 DDX49 DECR2 DEF8 DENND2B DENND4A DEPDC5 DEPP1 DEPTOR DERL3 DESI1 DET1 DFFA DGAT1 DHFR DHRS4 DHX33 DIAPH1 DICER1 DIXDC1 DLC1 DLG1 DLL3 DLST DLX1 DLX3 DLX4 DMAC2L DMKN DMPK DNAI4 DNAJB14 DNAJB9 DNAJC21 DNAJC3 DNLZ DNMT1 DNMT3A DNPH1 DOCK4 DOCK7 DOHH DOK1 DOLK DPP3 DPP8 DPYSL4 DRC4 DRC8 DRC9 DROSHA DSTYK DTD2 DTX3 DTYMK DUSP18 DUSP3 DUSP4 DYNC2LI1 DYRK1A DYRK1B E2F3 EARS2 EBF2 EBP ECE2 ECHDC1 EDA EDEM2 EEIG2 EFCAB11 EFHC1 EFHD2 EFNA3 EFNB3 EGFR EGLN3 EHD3 EIF1AX EIF2AK3 EIF2B4 EIF3B EIF4EBP1 EIF4EBP3 EIF5A ELAPOR2 ELF1 ELFN1 ELFN2 ELK3 ELL2 ELMO2 ELMOD3 ELOC ELOVL6 ELP6 EMB EMC6 EME2 EMILIN2 EMILIN3 ENDOD1 ENHO ENO2 ENO4 ENOX1 ENPP2 ENSA ENTPD4 ENTREP3 EOLA1 EP300 EPB41L5 EPHA4 EPHA8 EPN1 ERAP1 ERBB2 ERC1 ERCC2 ERCC6 ERLIN1 ESCO1 ESPL1 ESRRA ETFB ETV3 ETV4 ETV5 ETV6 EXD2 EXO1 EXOC6B EXOSC3 EXTL2 EYA4 EZH1 F11R FAAH FAAP100 FADD FADS3 FAM110A FAM111B FAM114A1 FAM120C FAM131A FAM131C FAM135A FAM184A FAM193A FAM20C FAM241B FAM43B FAM53A FAM76A FAM78A FAM81A FAM86B1 FAM89B FANCD2 FANCE FANCG FAR2 FBF1 FBXL17 FBXL6 FBXO11 FBXO17 FBXO22 FBXO33 FBXO34 FBXO38 FBXO44 FBXW11 FBXW7 FCHO2 FCRLB FCSK FDXR FEM1C FGF11 FGF18 FGFR1 FGFR2 FHIP1B FHIP2A FIBCD1 FIBP FICD FKBP11 FKBP5 FLI1 FLII FLNA FLNC FLT1 FLT3LG FLYWCH1 FLYWCH2 FMR1 FN1 FN3K FNBP1L FNDC3B FNIP1 FOXA2 FOXD2 FOXF1 FOXJ3 FOXN3 FOXO4 FOXQ1 FOXRED1 FRAT1 FRS2 FSD1L FSTL3 FTH1 FUBP1 FUOM FUS FXR1 FXYD6 FYTTD1 FZD9 G2E3 G3BP2 GAA GAB2 GABPB1 GADD45A GALK1 GALNT16 GALT GAREM2 GATA2 GATAD2B GATC GATD3 GBA1 GBGT1 GBX2 GCA GCAT GCC2 GCH1 GCLM GDAP1 GDF11 GDPGP1 GEM GEMIN7 GEMIN8 GEN1 GFM2 GFUS GGA3 GGT7 GIGYF1 GINS2 GINS3 GINS4 GIT2 GLA GLI4 GLIS2 GLIS3 GLMP GLRX GM2A GMCL1 GMPR GNA13 GNB1L GNG11 GNG7 GOLGA4 GON4L GORAB GOSR1 GPATCH2L GPATCH4 GPATCH8 GPBP1 GPC1 GPC5 GPN2 GPR107 GPR108 GPR137B GPR146 GPR153 GPR160 GPR162 GPR176 GPRC5A GPRC5B GPRIN1 GPX3 GRAMD4 GRIPAP1 GRK2 GSN GSPT2 GSTCD GSTZ1 GTF2E1 GTF2IRD1 GTPBP3 GUCY1A1 GUSB GYPC H1-0 H1-10 H2AX H2BC12 HACE1 HAND1 HAPLN2 HAUS8 HAX1 HBA1 HDAC1 HDAC10 HECA HECTD2 HECTD3 HEG1 HELZ HES6 HEY2 HIBADH HIBCH HID1 HIP1R HIPK1 HIPK3 HIVEP1 HLTF HMG20B HMGCL HMGN3 HMGXB4 HMOX1 HNRNPA1L2 HNRNPA3 HNRNPAB HNRNPH2 HOMER3 HOMEZ HOOK1 HOOK2 HOXA13 HOXB13 HOXB6 HOXB9 HOXC5 HOXC8 HPCAL1 HPS6 HS1BP3 HS3ST3A1 HSD11B1L HSD17B6 HSF2 HSPA12A HSPB1 HSPB8 HTRA3 HYOU1 IARS1 ID1 ID4 IDH2 IFI27L2 IFNAR2 IFT27 IFT74 IGF2BP2 IGFBP5 IGFLR1 IGSF1 IL11RA IL15RA IL17RC IL18BP IL32 ILK IMMP1L IMPACT ING3 INHBB INO80 INPP5B INPP5E INTS1 INTS11 INTS2 INTS6 INVS IPO13 IPO4 IQCK IQGAP3 IQSEC2 IRAK1BP1 IRAK4 IRF7 ISG20L2 ITGA1 ITPK1 ITPRIPL2 ITSN2 JARID2 JAZF1 JDP2 JMJD1C JMJD4 JMJD7 JMY JPT1 JRK JRKL KAT6A KATNAL1 KCNAB2 KCNC4 KCNG1 KCNJ4 KCTD1 KCTD12 KCTD17 KCTD9 KDELR3 KDM1B KDM5A KDM6B KIAA0232 KICS2 KIF13B KIF16B KIF17 KIF20B KIF23 KIFC2 KIFC3 KITLG KLC2 KLC3 KLC4 KLF14 KLF15 KLF4 KLHDC9 KLHL11 KLHL22 KLHL27 KLHL36 KLRG1 KLRG2 KMT2E KPNA5 KPNB1 KRIT1 KRT17 KYAT3 L1CAM LACTB2 LAMA1 LAMA5 LAMB1 LAMB2 LAMTOR1 LARP1B LATS1 LAYN LBX1 LCAT LDAH LDB1 LDHC LENG9 LEPR LETM2 LETMD1 LFNG LGR5 LHPP LIAT1 LIF LIFR LIG1 LIG4 LIMD2 LIME1 LIMK1 LIMK2 LIMS1 LIMS2 LIN7B LINS1 LLGL1 LMBRD2 LNP1 LNPEP LONP1 LONRF3 LOXL1 LOXL4 LPIN3 LPXN LRIF1 LRIG2 LRP10 LRP6 LRR1 LRRC1 LRRC20 LRRC34 LRRC4 LRRC45 LRRC61 LRRC8A LRRN2 LRSAM1 LRTOMT LSM14A LSR LTBP1 LUC7L3 LUZP1 LY6E LYPD6 LYRM1 LYSMD1 LZTFL1 MAFA MAFG MAGED4B MAGEH1 MAGI3 MAGIX MAMSTR MAN2A1 MAN2B1 MANBAL MAP1A MAP1LC3C MAP3K13 MAP3K15 MAP3K2 MAP3K4 MAP3K7 MAP4K2 MAPK11 MAPK7 MAPK8 MAPK8IP2 MAPK8IP3 MARCKSL1 MARS2 MARVELD1 MAST2 MATN2 MAVS MBLAC1 MBNL1 MBOAT7 MCM3AP MCM8 MCM9 MCOLN1 MCRIP1 MCRS1 MEAK7 MED12 MED13 MED15 MED20 MED22 MED23 MED28 MED29 MEF2B MEF2C MEIS3 MESP2 METRN METTL1 METTL13 METTL23 METTL25B METTL26 MEX3D MFAP2 MFGE8 MFSD11 MFSD12 MGA MGAT1 MGAT4B MGRN1 MIB1 MIB2 MIEN1 MIER1 MIMS2 MINDY1 MKX MLF1 MMAB MMACHC MMP15 MMP17 MMP2 MMS19 MNMIP1 MOB1B MOCS1 MOXD1 MPND MPP3 MPRIP MRI1 MRM1 MRPL33 MRPL43 MRPL52 MRPL55 MRPS12 MRPS25 MRRF MRTFB MSANTD2 MSTO1 MTERF2 MTF1 MTFP1 MTFR1 MTHFSD MTMR3 MTR MTSS1 MTUS1 MTX3 MXD1 MXRA7 MYADM MYBBP1A MYBL1 MYC MYCL MYEF2 MYH14 MYL5 MYNN MYO1C MYO1D MYO5A MYO9A MYO9B MYOF MYORG N4BP2 N4BP2L2 NAA35 NAA40 NADK NADK2 NAGPA NAPB NAPRT NAV2 NBPF15 NCAPH2 NCK2 NCOA1 NCOA6 NCSTN NDNF NDUFAF3 NECAP1 NECAP2 NEDD4L NEIL2 NEK11 NEK7 NEMP2 NES NEURL2 NF1 NF2 NFAT5 NFATC1 NFE2L2 NFKB2 NFKBIB NHERF1 NHERF2 NHLH2 NHLRC3 NID2 NIF3L1 NIPBL NIT1 NKAIN1 NKIRAS2 NKTR NKX2-2 NKX2-3 NLRX1 NME1-NME2 NME5 NOG NOL3 NOP9 NPHP1 NPL NPNT NPPB NPRL2 NPTX2 NQO1 NR1H3 NR2C1 NR2C2 NR3C1 NR6A1 NREP NRN1 NRSN2 NRTN NRXN2 NSD1 NSD3 NSMAF NTF3 NTN4 NUAK1 NUDT16 NUDT18 NUDT7 NUDT8 NUF2 NUMBL NUP62CL NUPR1 NXPH4 NXT1 OAF OAS3 OAZ3 OBSL1 OCLN ODAD2 ODF2L OGFRL1 OGG1 OIP5 OLIG2 OPA1 OPA3 OPN3 ORAI1 ORC2 ORMDL2 OSBPL3 OSCP1 OSGEPL1 OSR1 OTUD3 OTUD5 OXLD1 OXR1 OXSR1 P2RX5 P3H1 P4HA2 P4HTM PABPC1L PABPC4L PAICS PAIP1 PALB2 PALLD PAN2 PANK1 PANK3 PANX2 PAOX PAQR8 PARD3 PARP6 PAWR PAX3 PBRM1 PCDH1 PCDH9 PCDHGA11 PCDHGB5 PCF11 PCK2 PCNT PCSK7 PCYT1B PDCD10 PDE1B PDE3B PDE4DIP PDE9A PDGFB PDGFC PDIA5 PDK2 PDLIM2 PDLIM7 PDPK1 PDPR PDS5B PDX1 PDXP PDZRN3 PECR PEF1 PELI3 PEMT PER3 PEX10 PEX19 PEX5 PFKL PFKM PGAM5 PGF PGGHG PGLS PHACTR2 PHF20L1 PHF6 PHF7 PHF8 PHIP PHLDB1 PHLPP2 PHOSPHO1 PHOSPHO2-KLHL23 PHTF2 PHYH PHYKPL PI4KA PIDD1 PIERCE1 PIEZO1 PIGF PIGM PIGN PIGU PIGV PIGX PIH1D1 PIK3CA PIK3R2 PILRB PIN1 PIR PITPNC1 PITPNM1 PKIA PKIG PKN3 PLA2G7 PLAC1 PLAU PLCB1 PLCB2 PLCB3 PLCL2 PLD2 PLEKHA3 PLEKHB1 PLK2 PLLP PLOD2 PLPP7 PLPPR2 PLXNA3 PLXNB2 PLXND1 PNISR PNKD PNKP PNMA8A PNPLA3 POFUT3 POLD1 POLG POLL POLM POLR1B POLR3D POU6F1 PPARGC1B PPFIA3 PPHLN1 PPIC PPIG PPM1A PPM1M PPP1R12A PPP1R12C PPP1R13L PPP1R14C PPP1R1C PPP1R3F PPP2R2C PPP2R3A PPP4R1 PPP6R2 PPWD1 PRAF2 PRAG1 PRDM16 PRDM2 PRDX2 PRICKLE1 PRIMA1 PRKAA1 PRKAA2 PRKAB2 PRKAG2 PRKAR1B PRKCD PRKCSH PRKCZ PRKD2 PRMT2 PRMT6 PRMT7 PROK2 PROSER1 PRPF40B PRPS1 PRR11 PRR14L PRR5-ARHGAP8 PRRX2 PRSS12 PRTFDC1 PRXL2B PSAT1 PSD3 PSENEN PSKH1 PSMD1 PSMD10 PTAR1 PTER PTGES2 PTGR2 PTGR3 PTP4A3 PTPN23 PTPN4 PURB PUS1 PVR PYCR3 PYGO1 QPRT QRFPR RAB23 RABL2A RABL2B RABL6 RAD17 RAD51D RAD54L2 RALGPS1 RAMP1 RANBP1 RANBP6 RARA RARG RASA1 RASA2 RASAL2 RASGEF1A RASL11A RASSF1 RASSF8 RB1CC1 RBAK RBBP6 RBL1 RBM12B RBM15 RBM19 RBM34 RBM5 RBM6 RBP4 RC3H1 RC3H2 RCAN2 RCC2 RDM1 RECK RECQL4 RECQL5 REEP3 REEP6 REPIN1 RERE RESF1 REST REV1 REV3L REX1BD RFLNB RFNG RFTN1 RFX7 RFXANK RGP1 RGS16 RGS20 RGS3 RHBDD2 RHBDF1 RHBDF2 RHBDL3 RIC1 RICTOR RIF1 RILP RIPOR1 RITA1 RLF RLN2 RMND5B RNASEK RNF103 RNF122 RNF123 RNF135 RNF145 RNF19A RNF19B RNF216 RNF26 RNF31 RNF38 RNF41 RNFT2 RNPC3 RNPEPL1 RO60 ROPN1L RPE RPGRIP1L RPL39L RPP40 RPS26 RPS6KA1 RPS6KL1 RPUSD1 RRAGB RRM2B RRP36 RRS1 RSBN1 RSF1 RSRC1 RSRP1 RTEL1 RTL8A RTL8B RTN1 RTN2 RTN4R RUFY1 RUNX1 RUNX1T1 RUNX2 RWDD1 RWDD2B RWDD3 S100A13 S100A4 S100PBP SALL2 SALL3 SAMD4A SAMD8 SAMTOR SAP130 SAPCD2 SARM1 SARS2 SAXO6 SBF1 SBNO1 SBNO2 SCAMP5 SCFD1 SCLY SCML2 SCRIB SCRN3 SCUBE1 SDC4 SDHC SEC22B SEC24A SEC24D SEC31A SECISBP2L SELENBP1 SELENOO SEMA6A SENP3 SENP7 SERPINE2 SERTAD1 SERTAD2 SETD2 SETD4 SETD6 SETMAR SFI1 SGK1 SGMS2 SGO2 SGSM3 SH2B1 SH2B3 SH3BP2 SH3RF3 SHARPIN SHF SHISA3 SHLD1 SHMT1 SIDT2 SIGMAR1 SIK3 SIL1 SIN3A SIPA1 SIPA1L1 SIRT2 SIRT6 SKIL SLC10A4 SLC11A2 SLC12A4 SLC16A13 SLC16A2 SLC16A9 SLC19A1 SLC1A1 SLC1A3 SLC1A5 SLC25A10 SLC25A22 SLC25A43 SLC25A45 SLC26A11 SLC29A4 SLC2A12 SLC2A3 SLC2A6 SLC30A6 SLC30A7 SLC35A4 SLC35B2 SLC35D1 SLC35E4 SLC37A3 SLC38A10 SLC38A3 SLC38A6 SLC39A1 SLC41A3 SLC43A2 SLC44A2 SLC47A1 SLC4A2 SLC4A7 SLC50A1 SLC6A9 SLC75A1 SLC7A11 SLC7A8 SLF2 SLIT2 SLTM SLX1B SLX4IP SMAD3 SMAD7 SMARCA1 SMARCA2 SMC5 SMG1 SMIM12 SMIM29 SMOC1 SMOX SMPD2 SMPD4 SMTN SMTNL2 SMUG1 SMURF1 SMURF2 SMYD3 SNAI1 SNAPC3 SNRK SNRNP27 SNX33 SNX5 SOBP SOCS5 SOCS7 SOD2 SOD3 SON SORD SORT1 SP100 SP3 SPATA20 SPATA2L SPATA33 SPC24 SPG21 SPHK1 SPIN4 SPIRE2 SPOPL SPRY4 SPRYD4 SPSB2 SPSB4 SPTAN1 SRD5A3 SREBF1 SRGAP2 SRPRA SRSF11 SRSF6 SRSF9 SSH2 SSTR5 ST3GAL3 ST6GALNAC3 STAG1 STAG2 STARD4 STAT3 STEAP3 STK3 STOX1 STRIP1 STRN3 STX17 STX2 STXBP2 STXBP6 SUGCT SUGP2 SULT4A1 SUMF2 SUOX SURF1 SUSD1 SUSD3 SUSD5 SWT1 SYBU SYCP2L SYDE2 SYNDIG1 SYNGR1 SYNGR3 SYNJ2 SYP SYPL1 SYT17 SYVN1 TAB3 TAF1C TAF3 TAGLN TANC2 TAOK1 TASP1 TAX1BP3 TBC1D12 TBC1D17 TBC1D2B TBC1D7 TBL1XR1 TBX3 TCEA2 TCEAL1 TCEAL9 TCEANC2 TCF12 TCF20 TCF25 TCF3 TCIRG1 TCTA TEAD4 TEF TENT2 TESC TESK1 TESMIN TET1 TEX19 TFRC TGFB1I1 TGFBR2 TGFBR3 THAP8 THBS4 THEM6 THOC6 THRA THTPA THUMPD2 TIAL1 TIGD5 TIGD7 TIMCC TIMM10 TIMM29 TIMM8A TINCR TIPARP TIRAP TJAP1 TJP1 TLCD1 TLCD5 TLK1 TLN1 TM9SF1 TMC6 TMCC1 TMEM106C TMEM116 TMEM120A TMEM128 TMEM129 TMEM130 TMEM131L TMEM132A TMEM138 TMEM150A TMEM17 TMEM171 TMEM177 TMEM178A TMEM209 TMEM214 TMEM218 TMEM222 TMEM223 TMEM230 TMEM231 TMEM234 TMEM25 TMEM250 TMEM256 TMEM266 TMEM37 TMEM51 TMEM53 TMEM63A TMEM65 TMEM86A TMEM8B TMEM94 TMEM97 TMEM98 TMT1B TNFRSF10B TNFRSF19 TNFSF9 TNNC1 TNRC6A TNRC6B TNS3 TOMM22 TONSL TOP1MT TOX2 TP53 TP53I11 TP73 TPGS1 TPGS2 TPM1 TPMT TPPP TRAF3IP2 TRAF7 TRAPPC5 TRIB1 TRIB2 TRIB3 TRIM13 TRIM23 TRIM32 TRIM58 TRIQK TRMT61A TRNP1 TROAP TRPC4AP TSACC TSC2 TSEN15 TSLIG3B TSPAN11 TSPAN18 TSPAN31 TSPAN4 TSPAN9 TST TTC23 TTC27 TTC28 TTC32 TTK TTLL1 TTYH2 TUB TUBA4A TUBB2B TUBB3 TUBG2 TUBGCP4 TUBGCP6 TUG1 TUT7 TWIST2 TWSG1 TXNIP TYSND1 TYW2 UAP1L1 UBE2D1 UBE2D3 UBE2H UBE2Q2 UBE2S UBR1 UBR2 UBXN6 UGCG UGT3A2 UHMK1 ULK1 ULK3 UNC5A UPF2 URI1 URM1 UROS USB1 USE1 USF1 USH1C USP19 USP20 USP31 USP8 USPL1 VAC14 VAMP2 VASH1 VAX1 VAX2 VCF2 VCPIP1 VDAC1 VDAC2 VEGFA VGLL4 VLDLR VMP1 VPS25 VPS28 VPS50 VSTM4 VWA1 WARS1 WDR18 WDR24 WDR44 WDR47 WDR62 WDR73 WDR76 WDR81 WDR83 WIPF1 WIPI1 WNT10B WT1 WWP2 XIAP XPO4 XRCC1 XRN1 XXYLT1 YJEFN3 YJU2B YOD1 YPEL2 ZBED11 ZBED8 ZBTB17 ZBTB21 ZBTB34 ZBTB38 ZBTB43 ZBTB5 ZC3H10 ZC3H12A ZDBF2 ZDHHC14 ZDHHC17 ZDHHC24 ZDHHC3 ZEB2 ZFAND6 ZFHX3 ZFP28 ZFP30 ZFP62 ZFP82 ZFPM2 ZFR2 ZFYVE1 ZFYVE27 ZKSCAN2 ZKSCAN5 ZMAT3 ZMYM2 ZMYM5 ZMYND8 ZNF107 ZNF112 ZNF12 ZNF136 ZNF14 ZNF180 ZNF182 ZNF184 ZNF189 ZNF197 ZNF2 ZNF202 ZNF211 ZNF224 ZNF229 ZNF254 ZNF266 ZNF267 ZNF268 ZNF273 ZNF276 ZNF28 ZNF280B ZNF280C ZNF292 ZNF317 ZNF324B ZNF329 ZNF331 ZNF354A ZNF358 ZNF365 ZNF37A ZNF419 ZNF436 ZNF441 ZNF462 ZNF468 ZNF473 ZNF48 ZNF484 ZNF493 ZNF502 ZNF507 ZNF510 ZNF518A ZNF518B ZNF524 ZNF529 ZNF536 ZNF551 ZNF559 ZNF562 ZNF564 ZNF568 ZNF576 ZNF605 ZNF607 ZNF608 ZNF613 ZNF614 ZNF615 ZNF619 ZNF628 ZNF638 ZNF644 ZNF646 ZNF652 ZNF675 ZNF678 ZNF691 ZNF692 ZNF700 ZNF721 ZNF726 ZNF74 ZNF747 ZNF75A ZNF76 ZNF77 ZNF776 ZNF780A ZNF784 ZNF789 ZNF79 ZNF800 ZNF816 ZNF823 ZNF837 ZNF92 ZNFX1 ZNHIT2 ZNRD2 ZNRF3 ZP3 ZRSR2 ZSCAN12 ZSCAN2 ZSCAN29 ZSWIM8 ZWINT

Column: supp_gku1278_nar-02107-v-2014-File010.xlsx-Total_top_80-gene_id; supp_gku1278_nar-02107-v-2014-File010.xlsx-Total_top_80-gene
Caption: SUPPLEMENTARY DATA
Genes (2099): AACS AARSD1 ABCA2 ABCA3 ABCC10 ABCD1 ABCD4 ABHD11 ABHD15 ABI1 ABLIM2 ABRAXAS1 ABTB1 ABTB2 ABTB3 ACAD11 ACADS ACADVL ACAP3 ACBD5 ACD ACOT11 ACOT9 ACOX1 ACSL3 ACSS2 ACTA2 ACTR1B ACTR2 ACY1 ACYP1 ADAMTS1 ADAMTS13 ADAMTSL4 ADAP1 ADCK1 ADCY6 ADGRG2 ADGRG6 ADGRL1 ADGRL3 ADI1 ADNP ADORA2A ADPGK ADPRHL1 ADPRM ADRA1B ADSS1 AFTPH AGAP1 AGAP3 AGO1 AGO2 AGPAT2 AGRN AGTRAP AHNAK AHR AIF1L AIFM2 AJUBA AK3 AK8 AKAP10 AKAP11 AKAP13 AKAP9 ALDH16A1 ALDH1B1 ALDH1L2 ALDOA ALG10 ALG12 ALG13 ALG3 ALKBH2 ALPL ALYREF AMACR AMPD2 ANK3 ANKMY2 ANKRD13D ANKRD16 ANKRD50 ANKRD52 ANKRD6 ANKZF1 ANXA11 ANXA3 AOPEP AP1G2 AP1S2 AP2A1 AP3M1 AP5S1 AP5Z1 APAF1 APBA3 APBB1 APBB2 APBB3 APC APCDD1 APLN APLP1 APTX AQR ARAP1 ARF3 ARFGEF2 ARHGAP17 ARHGAP32 ARHGAP33 ARHGAP42 ARHGAP5 ARHGAP8 ARHGEF10L ARHGEF2 ARHGEF6 ARHGEF9 ARID4A ARID4B ARID5A ARID5B ARL5B ARMC2 ARMC8 ARMCX1 ARMCX5 ARMCX6 ARRB1 AS3MT ASAH1 ASB13 ASCC3 ASF1B ASH1L ASL ASNS ASRGL1 ASTN2 ATAD5 ATE1 ATF5 ATF7 ATF7IP ATF7IP2 ATG10 ATG2A ATG4A ATL2 ATL3 ATM ATOH8 ATP11B ATP12A ATP13A3 ATP2C1 ATP5F1D ATP5MC1 ATP6V0E2 ATP6V1E2 ATRN ATRX ATXN3 ATXN7 AUTS2 AVEN AZIN1 B3GAT3 B3GNT2 B4GALNT1 B9D1 BACE1 BACH1 BAG2 BARX2 BAX BBX BCAM BCAP29 BCAS4 BCCIP BCDIN3D BCKDHA BCL11A BCL2L13 BCS1L BDNF BDP1 BECN1 BFSP1 BHLHE41 BICC1 BICRA BIN1 BIN3 BLTP3B BMP4 BOC BOLA2 BORCS5 BPTF BRAF BRCA2 BRD10 BRD3OS BRD9 BRF1 BROX BSCL2 BTN2A2 BTN3A2 BZW2 C11orf68 C11orf96 C12orf76 C15orf40 C19orf47 C1orf122 C1orf198 C1orf50 C1orf54 C20orf141 C21orf91 C22orf39 C4orf33 C8orf82 CA12 CA2 CABIN1 CABLES1 CABYR CACFD1 CACNB3 CACTIN CAD CADPS2 CALCOCO1 CALML4 CAMK2G CAMK2N2 CAMSAP1 CAMSAP3 CAPN5 CAPNS1 CAPRIN2 CARD10 CARS1 CASK CASKIN2 CASP4 CASP8 CASP8AP2 CAV2 CAVIN1 CBARP CBR3 CBS CBX6 CBX7 CCBE1 CCDC106 CCDC122 CCDC126 CCDC150 CCDC167 CCDC177 CCDC18 CCDC3 CCDC32 CCDC57 CCDC61 CCDC66 CCDC69 CCDC71 CCDC8 CCDC85B CCDC86 CCDC91 CCDC92 CCDC93 CCDC97 CCM2 CCN1 CCNDBP1 CCNG1 CCNH CCP110 CCS CCSER2 CD109 CD24 CD276 CD320 CD44 CD55 CDC25B CDC25C CDC42EP2 CDC42EP3 CDH13 CDH23 CDH4 CDIP1 CDK11A CDK11B CDK14 CDK20 CDK5R1 CDK5RAP1 CDK5RAP3 CDKL1 CDKN3 CEBPB CELF2 CEMIP2 CENATAC CENPB CENPM CENPS-CORT CEP152 CEP250 CEP295 CEP350 CEP43 CEP97 CES3 CFAP251 CFAP300 CHAC1 CHCHD10 CHCHD4 CHD2 CHD3 CHD8 CHFR CHIC1 CHKA CHML CHMP2A CHMP6 CHN1 CHPF CHRNA5 CHST14 CHST7 CHTF18 CHTOP CIAO2A CIMAP1D CISD3 CIT CITED1 CLASP1 CLASP2 CLBA1 CLCN2 CLCN6 CLIP1 CLK1 CLK2 CLMB CLN5 CLOCK CLSPN CLYBL CMBL CMTM7 CNN1 CNN2 CNNM2 CNTFR CNTRL CNTROB COA4 COCH COL12A1 COL13A1 COL26A1 COL2A1 COL4A5 COL9A3 COLEC12 COMMD1 COMMD3 COMMD9 COMT COQ8B CORO1B CPEB4 CPLANE2 CPSF1 CPSF4 CPT1B CPT1C CRAMP1 CREB3L2 CREB3L4 CREBRF CREG1 CRIM1 CRLF1 CRY2 CRYL1 CSF1 CSKMT CSNK1G3 CSPP1 CSTF3 CTBP2 CTDSPL CTDSPL2 CTNNBIP1 CTNS CTSB CTSL CTSO CTU1 CTXN1 CUL2 CUL7 CUX1 CXCL12 CXXC5 CXorf38 CYB561A3 CYB561D2 CYB5D2 CYB5R5 CYP26B1 CYP2E1 CYREN CYRIB CYSRT1 CYTH3 DALRD3 DCAF17 DCPS DCTPP1 DDAH1 DDX11 DDX28 DDX39A DDX41 DDX49 DECR2 DEF8 DENND2B DENND4A DEPDC5 DEPP1 DEPTOR DERL3 DESI1 DET1 DFFA DGAT1 DHFR DHRS4 DHX33 DIAPH1 DICER1 DIXDC1 DLC1 DLG1 DLL3 DLST DLX1 DLX3 DLX4 DMAC2L DMKN DMPK DNAI4 DNAJB14 DNAJB9 DNAJC21 DNAJC3 DNLZ DNMT1 DNMT3A DNPH1 DOCK4 DOCK7 DOHH DOK1 DOLK DPP3 DPP8 DPYSL4 DRC4 DRC8 DRC9 DROSHA DSTYK DTD2 DTX3 DTYMK DUSP18 DUSP3 DUSP4 DYNC2LI1 DYRK1A DYRK1B E2F3 EARS2 EBF2 EBP ECE2 ECHDC1 EDA EDEM2 EEIG2 EFCAB11 EFHC1 EFHD2 EFNA3 EFNB3 EGFR EGLN3 EHD3 EIF1AX EIF2AK3 EIF2B4 EIF3B EIF4EBP1 EIF4EBP3 EIF5A ELAPOR2 ELF1 ELFN1 ELFN2 ELK3 ELL2 ELMO2 ELMOD3 ELOC ELOVL6 ELP6 EMB EMC6 EME2 EMILIN2 EMILIN3 ENDOD1 ENHO ENO2 ENO4 ENOX1 ENPP2 ENSA ENTPD4 ENTREP3 EOLA1 EP300 EPB41L5 EPHA4 EPHA8 EPN1 ERAP1 ERBB2 ERC1 ERCC2 ERCC6 ERLIN1 ESCO1 ESPL1 ESRRA ETFB ETV3 ETV4 ETV5 ETV6 EXD2 EXO1 EXOC6B EXOSC3 EXTL2 EYA4 EZH1 F11R FAAH FAAP100 FADD FADS3 FAM110A FAM111B FAM114A1 FAM120C FAM131A FAM131C FAM135A FAM184A FAM193A FAM20C FAM241B FAM43B FAM53A FAM76A FAM78A FAM81A FAM86B1 FAM89B FANCD2 FANCE FANCG FAR2 FBF1 FBXL17 FBXL6 FBXO11 FBXO17 FBXO22 FBXO33 FBXO34 FBXO38 FBXO44 FBXW11 FBXW7 FCHO2 FCRLB FCSK FDXR FEM1C FGF11 FGF18 FGFR1 FGFR2 FHIP1B FHIP2A FIBCD1 FIBP FICD FKBP11 FKBP5 FLI1 FLII FLNA FLNC FLT1 FLT3LG FLYWCH1 FLYWCH2 FMR1 FN1 FN3K FNBP1L FNDC3B FNIP1 FOXA2 FOXD2 FOXF1 FOXJ3 FOXN3 FOXO4 FOXQ1 FOXRED1 FRAT1 FRS2 FSD1L FSTL3 FTH1 FUBP1 FUOM FUS FXR1 FXYD6 FYTTD1 FZD9 G2E3 G3BP2 GAA GAB2 GABPB1 GADD45A GALK1 GALNT16 GALT GAREM2 GATA2 GATAD2B GATC GATD3 GBA1 GBGT1 GBX2 GCA GCAT GCC2 GCH1 GCLM GDAP1 GDF11 GDPGP1 GEM GEMIN7 GEMIN8 GEN1 GFM2 GFUS GGA3 GGT7 GIGYF1 GINS2 GINS3 GINS4 GIT2 GLA GLI4 GLIS2 GLIS3 GLMP GLRX GM2A GMCL1 GMPR GNA13 GNB1L GNG11 GNG7 GOLGA4 GON4L GORAB GOSR1 GPATCH2L GPATCH4 GPATCH8 GPBP1 GPC1 GPC5 GPN2 GPR107 GPR108 GPR137B GPR146 GPR153 GPR160 GPR162 GPR176 GPRC5A GPRC5B GPRIN1 GPX3 GRAMD4 GRIPAP1 GRK2 GSN GSPT2 GSTCD GSTZ1 GTF2E1 GTF2IRD1 GTPBP3 GUCY1A1 GUSB GYPC H1-0 H1-10 H2AX H2BC12 HACE1 HAND1 HAPLN2 HAUS8 HAX1 HBA1 HDAC1 HDAC10 HECA HECTD2 HECTD3 HEG1 HELZ HES6 HEY2 HIBADH HIBCH HID1 HIP1R HIPK1 HIPK3 HIVEP1 HLTF HMG20B HMGCL HMGN3 HMGXB4 HMOX1 HNRNPA1L2 HNRNPA3 HNRNPAB HNRNPH2 HOMER3 HOMEZ HOOK1 HOOK2 HOXA13 HOXB13 HOXB6 HOXB9 HOXC5 HOXC8 HPCAL1 HPS6 HS1BP3 HS3ST3A1 HSD11B1L HSD17B6 HSF2 HSPA12A HSPB1 HSPB8 HTRA3 HYOU1 IARS1 ID1 ID4 IDH2 IFI27L2 IFNAR2 IFT27 IFT74 IGF2BP2 IGFBP5 IGFLR1 IGSF1 IL11RA IL15RA IL17RC IL18BP IL32 ILK IMMP1L IMPACT ING3 INHBB INO80 INPP5B INPP5E INTS1 INTS11 INTS2 INTS6 INVS IPO13 IPO4 IQCK IQGAP3 IQSEC2 IRAK1BP1 IRAK4 IRF7 ISG20L2 ITGA1 ITPK1 ITPRIPL2 ITSN2 JARID2 JAZF1 JDP2 JMJD1C JMJD4 JMY JPT1 JRK JRKL KAT6A KATNAL1 KCNAB2 KCNC4 KCNG1 KCNJ4 KCTD1 KCTD12 KCTD17 KCTD9 KDELR3 KDM1B KDM5A KDM6B KIAA0232 KICS2 KIF13B KIF16B KIF17 KIF20B KIF23 KIFC2 KIFC3 KITLG KLC2 KLC3 KLC4 KLF14 KLF15 KLF4 KLHDC9 KLHL11 KLHL22 KLHL27 KLHL36 KLRG1 KLRG2 KMT2E KPNA5 KPNB1 KRIT1 KRT17 KYAT3 L1CAM LACTB2 LAMA1 LAMA5 LAMB1 LAMB2 LAMTOR1 LARP1B LATS1 LAYN LBX1 LCAT LDAH LDB1 LDHC LENG9 LEPR LETM2 LETMD1 LFNG LGR5 LHPP LIAT1 LIF LIFR LIG1 LIG4 LIMD2 LIME1 LIMK1 LIMK2 LIMS1 LIMS2 LIN7B LINS1 LLGL1 LMBRD2 LNP1 LNPEP LONP1 LONRF3 LOXL1 LOXL4 LPIN3 LPXN LRIF1 LRIG2 LRP10 LRP6 LRR1 LRRC1 LRRC20 LRRC34 LRRC4 LRRC45 LRRC61 LRRC8A LRRN2 LRSAM1 LRTOMT LSM14A LSR LTBP1 LUC7L3 LUZP1 LY6E LYPD6 LYRM1 LYSMD1 LZTFL1 MAFA MAFG MAGED4B MAGEH1 MAGI3 MAGIX MAMSTR MAN2A1 MAN2B1 MANBAL MAP1A MAP1LC3C MAP3K13 MAP3K15 MAP3K2 MAP3K4 MAP3K7 MAP4K2 MAPK11 MAPK7 MAPK8 MAPK8IP2 MAPK8IP3 MARCKSL1 MARS2 MARVELD1 MAST2 MATN2 MAVS MBLAC1 MBNL1 MBOAT7 MCM3AP MCM8 MCM9 MCOLN1 MCRIP1 MCRS1 MEAK7 MED12 MED13 MED15 MED20 MED22 MED23 MED28 MED29 MEF2B MEF2C MEIS3 MESP2 METRN METTL1 METTL13 METTL23 METTL25B METTL26 MEX3D MFAP2 MFGE8 MFSD11 MFSD12 MGA MGAT1 MGAT4B MGRN1 MIB1 MIB2 MIEN1 MIER1 MIMS2 MINDY1 MKX MLF1 MMAB MMACHC MMP15 MMP17 MMP2 MMS19 MNMIP1 MOB1B MOCS1 MOXD1 MPND MPP3 MPRIP MRI1 MRM1 MRPL33 MRPL43 MRPL52 MRPL55 MRPS12 MRPS25 MRRF MRTFB MSANTD2 MSTO1 MTERF2 MTF1 MTFP1 MTFR1 MTHFSD MTMR3 MTR MTSS1 MTUS1 MTX3 MXD1 MXRA7 MYADM MYBBP1A MYBL1 MYC MYCL MYEF2 MYH14 MYL5 MYNN MYO1C MYO1D MYO5A MYO9A MYO9B MYOF MYORG N4BP2 N4BP2L2 NAA35 NAA40 NADK NADK2 NAGPA NAPB NAPRT NAV2 NBPF15 NCAPH2 NCK2 NCOA1 NCOA6 NCSTN NDNF NDUFAF3 NECAP1 NECAP2 NEDD4L NEIL2 NEK11 NEK7 NEMP2 NES NEURL2 NF1 NF2 NFAT5 NFATC1 NFE2L2 NFKB2 NFKBIB NHERF1 NHERF2 NHLH2 NHLRC3 NID2 NIF3L1 NIPBL NIT1 NKAIN1 NKIRAS2 NKTR NKX2-2 NKX2-3 NLRX1 NME1-NME2 NME5 NOG NOL3 NOP9 NPHP1 NPL NPNT NPPB NPRL2 NPTX2 NQO1 NR1H3 NR2C1 NR2C2 NR3C1 NR6A1 NREP NRN1 NRSN2 NRTN NRXN2 NSD1 NSD3 NSMAF NTF3 NTN4 NUAK1 NUDT16 NUDT18 NUDT7 NUDT8 NUF2 NUMBL NUP62CL NUPR1 NXPH4 NXT1 OAF OAS3 OAZ3 OBSL1 OCLN ODAD2 ODF2L OGFRL1 OGG1 OIP5 OLIG2 OPA1 OPA3 OPN3 ORAI1 ORC2 ORMDL2 OSBPL3 OSCP1 OSGEPL1 OSR1 OTUD3 OTUD5 OXLD1 OXR1 OXSR1 P3H1 P4HA2 P4HTM PABPC1L PABPC4L PAICS PAIP1 PALB2 PALLD PAN2 PANK1 PANK3 PANX2 PAOX PAQR8 PARD3 PARP6 PAWR PAX3 PBRM1 PCDH1 PCDH9 PCDHGA11 PCDHGB5 PCF11 PCK2 PCNT PCSK7 PCYT1B PDCD10 PDE1B PDE3B PDE4DIP PDE9A PDGFB PDGFC PDIA5 PDK2 PDLIM2 PDLIM7 PDPK1 PDPR PDS5B PDX1 PDXP PDZRN3 PECR PEF1 PELI3 PEMT PER3 PEX10 PEX19 PEX5 PFKL PFKM PGAM5 PGF PGGHG PGLS PHACTR2 PHF20L1 PHF6 PHF7 PHF8 PHIP PHLDB1 PHLPP2 PHOSPHO1 PHOSPHO2-KLHL23 PHTF2 PHYH PHYKPL PI4KA PIDD1 PIERCE1 PIEZO1 PIGF PIGM PIGN PIGU PIGV PIGX PIH1D1 PIK3CA PIK3R2 PILRB PIN1 PIR PITPNC1 PITPNM1 PKIA PKIG PKN3 PLA2G7 PLAC1 PLAU PLCB1 PLCB2 PLCB3 PLCL2 PLD2 PLEKHA3 PLEKHB1 PLK2 PLLP PLOD2 PLPP7 PLPPR2 PLXNA3 PLXNB2 PLXND1 PNISR PNKD PNKP PNMA8A PNPLA3 POFUT3 POLD1 POLG POLL POLM POLR1B POLR3D POU6F1 PPARGC1B PPFIA3 PPHLN1 PPIC PPIG PPM1A PPM1M PPP1R12A PPP1R12C PPP1R13L PPP1R14C PPP1R1C PPP1R3F PPP2R2C PPP2R3A PPP4R1 PPP6R2 PPWD1 PRAF2 PRAG1 PRDM16 PRDM2 PRDX2 PRICKLE1 PRIMA1 PRKAA1 PRKAA2 PRKAB2 PRKAG2 PRKAR1B PRKCD PRKCSH PRKCZ PRKD2 PRMT2 PRMT6 PRMT7 PROK2 PROSER1 PRPF40B PRPS1 PRR11 PRR14L PRR5-ARHGAP8 PRRX2 PRSS12 PRTFDC1 PRXL2B PSAT1 PSD3 PSENEN PSKH1 PSMD1 PSMD10 PTAR1 PTER PTGES2 PTGR2 PTGR3 PTP4A3 PTPN23 PTPN4 PURB PUS1 PVR PYCR3 PYGO1 QPRT QRFPR RAB23 RABL2A RABL2B RABL6 RAD17 RAD51D RAD54L2 RALGPS1 RAMP1 RANBP1 RANBP6 RARA RARG RASA1 RASA2 RASAL2 RASGEF1A RASL11A RASSF1 RASSF8 RB1CC1 RBAK RBBP6 RBL1 RBM12B RBM15 RBM19 RBM34 RBM5 RBM6 RBP4 RC3H1 RC3H2 RCAN2 RCC2 RDM1 RECK RECQL4 RECQL5 REEP3 REEP6 REPIN1 RERE RESF1 REST REV1 REV3L REX1BD RFLNB RFNG RFTN1 RFX7 RFXANK RGP1 RGS16 RGS20 RGS3 RHBDD2 RHBDF1 RHBDF2 RHBDL3 RIC1 RICTOR RIF1 RILP RIPOR1 RITA1 RLF RLN2 RMND5B RNF103 RNF122 RNF123 RNF135 RNF145 RNF19A RNF19B RNF216 RNF26 RNF31 RNF38 RNF41 RNFT2 RNPC3 RNPEPL1 RO60 ROPN1L RPE RPGRIP1L RPL39L RPP40 RPS26 RPS6KA1 RPS6KL1 RPUSD1 RRAGB RRM2B RRP36 RRS1 RSBN1 RSF1 RSRC1 RSRP1 RTL8A RTL8B RTN1 RTN2 RTN4R RUFY1 RUNX1 RUNX1T1 RUNX2 RWDD1 RWDD2B RWDD3 S100A13 S100A4 S100PBP SALL2 SALL3 SAMD4A SAMD8 SAMTOR SAP130 SAPCD2 SARM1 SARS2 SAXO6 SBF1 SBNO1 SBNO2 SCAMP5 SCFD1 SCLY SCML2 SCRIB SCRN3 SCUBE1 SDC4 SDHC SEC22B SEC24A SEC24D SEC31A SECISBP2L SELENBP1 SELENOO SEMA6A SENP7 SERPINE2 SERTAD1 SERTAD2 SETD2 SETD4 SETD6 SETMAR SFI1 SGK1 SGMS2 SGO2 SGSM3 SH2B1 SH2B3 SH3BP2 SH3RF3 SHARPIN SHF SHISA3 SHLD1 SHMT1 SIDT2 SIGMAR1 SIK3 SIL1 SIN3A SIPA1 SIPA1L1 SIRT2 SIRT6 SKIL SLC10A4 SLC11A2 SLC12A4 SLC16A13 SLC16A2 SLC16A9 SLC19A1 SLC1A1 SLC1A3 SLC1A5 SLC25A10 SLC25A22 SLC25A43 SLC25A45 SLC26A11 SLC29A4 SLC2A12 SLC2A3 SLC2A6 SLC30A6 SLC30A7 SLC35A4 SLC35B2 SLC35D1 SLC35E4 SLC37A3 SLC38A10 SLC38A3 SLC38A6 SLC39A1 SLC41A3 SLC43A2 SLC44A2 SLC47A1 SLC4A2 SLC4A7 SLC50A1 SLC6A9 SLC75A1 SLC7A11 SLC7A8 SLF2 SLIT2 SLTM SLX1B SLX4IP SMAD3 SMAD7 SMARCA1 SMARCA2 SMC5 SMG1 SMIM12 SMIM29 SMOC1 SMOX SMPD2 SMPD4 SMTN SMTNL2 SMUG1 SMURF1 SMURF2 SMYD3 SNAI1 SNAPC3 SNRK SNRNP27 SNX33 SNX5 SOBP SOCS5 SOCS7 SOD2 SOD3 SON SORD SORT1 SP100 SP3 SPATA20 SPATA2L SPATA33 SPC24 SPG21 SPHK1 SPIN4 SPIRE2 SPOPL SPRY4 SPRYD4 SPSB2 SPSB4 SPTAN1 SRD5A3 SREBF1 SRGAP2 SRPRA SRSF11 SRSF6 SRSF9 SSH2 SSTR5 ST3GAL3 ST6GALNAC3 STAG1 STAG2 STARD4 STAT3 STEAP3 STK3 STOX1 STRIP1 STRN3 STX17 STX2 STXBP2 STXBP6 SUGCT SUGP2 SULT4A1 SUMF2 SUOX SURF1 SUSD1 SUSD3 SUSD5 SWT1 SYBU SYCP2L SYDE2 SYNDIG1 SYNGR1 SYNGR3 SYNJ2 SYP SYPL1 SYT17 SYVN1 TAB3 TAF1C TAF3 TAGLN TANC2 TAOK1 TASP1 TAX1BP3 TBC1D12 TBC1D17 TBC1D2B TBC1D7 TBL1XR1 TBX3 TCEA2 TCEAL1 TCEAL9 TCEANC2 TCF12 TCF20 TCF25 TCF3 TCIRG1 TCTA TEAD4 TEF TENT2 TESC TESK1 TESMIN TET1 TEX19 TFRC TGFB1I1 TGFBR2 TGFBR3 THAP8 THBS4 THEM6 THOC6 THRA THTPA THUMPD2 TIAL1 TIGD5 TIGD7 TIMCC TIMM10 TIMM29 TIMM8A TINCR TIPARP TIRAP TJAP1 TJP1 TLCD1 TLCD5 TLK1 TLN1 TM9SF1 TMC6 TMCC1 TMEM106C TMEM116 TMEM120A TMEM128 TMEM129 TMEM130 TMEM131L TMEM132A TMEM138 TMEM150A TMEM17 TMEM171 TMEM177 TMEM178A TMEM209 TMEM214 TMEM218 TMEM222 TMEM223 TMEM230 TMEM231 TMEM234 TMEM25 TMEM250 TMEM266 TMEM37 TMEM51 TMEM53 TMEM63A TMEM65 TMEM86A TMEM8B TMEM94 TMEM97 TMEM98 TMT1B TNFRSF10B TNFRSF19 TNFSF9 TNNC1 TNRC6A TNRC6B TNS3 TOMM22 TONSL TOP1MT TOX2 TP53 TP53I11 TP73 TPGS1 TPGS2 TPM1 TPMT TPPP TRAF3IP2 TRAF7 TRAPPC5 TRIB1 TRIB2 TRIB3 TRIM13 TRIM23 TRIM32 TRIM58 TRIQK TRMT61A TRNP1 TROAP TRPC4AP TSACC TSC2 TSEN15 TSLIG3B TSPAN11 TSPAN18 TSPAN31 TSPAN4 TSPAN9 TST TTC23 TTC27 TTC28 TTC32 TTK TTLL1 TTYH2 TUB TUBA4A TUBB2B TUBB3 TUBG2 TUBGCP4 TUBGCP6 TUG1 TUT7 TWIST2 TWSG1 TXNIP TYSND1 TYW2 UAP1L1 UBE2D1 UBE2D3 UBE2H UBE2Q2 UBE2S UBR1 UBR2 UBXN6 UGCG UGT3A2 UHMK1 ULK1 ULK3 UNC5A UPF2 URI1 URM1 UROS USB1 USE1 USF1 USH1C USP19 USP20 USP31 USP8 USPL1 VAC14 VAMP2 VASH1 VAX1 VAX2 VCF2 VCPIP1 VDAC1 VDAC2 VEGFA VGLL4 VLDLR VMP1 VPS25 VPS28 VPS50 VSTM4 VWA1 WARS1 WDR18 WDR24 WDR44 WDR47 WDR62 WDR73 WDR76 WDR81 WDR83 WIPF1 WIPI1 WNT10B WT1 WWP2 XIAP XPO4 XRCC1 XRN1 XXYLT1 YJEFN3 YJU2B YOD1 YPEL2 ZBED11 ZBED8 ZBTB17 ZBTB21 ZBTB34 ZBTB38 ZBTB43 ZBTB5 ZC3H10 ZC3H12A ZDBF2 ZDHHC14 ZDHHC17 ZDHHC24 ZDHHC3 ZEB2 ZFAND6 ZFHX3 ZFP28 ZFP30 ZFP62 ZFP82 ZFPM2 ZFR2 ZFYVE1 ZFYVE27 ZKSCAN2 ZKSCAN5 ZMAT3 ZMYM2 ZMYM5 ZMYND8 ZNF107 ZNF112 ZNF12 ZNF136 ZNF14 ZNF180 ZNF182 ZNF184 ZNF189 ZNF197 ZNF2 ZNF202 ZNF211 ZNF224 ZNF229 ZNF254 ZNF266 ZNF267 ZNF268 ZNF273 ZNF276 ZNF28 ZNF280B ZNF280C ZNF292 ZNF317 ZNF324B ZNF329 ZNF331 ZNF354A ZNF358 ZNF365 ZNF37A ZNF419 ZNF436 ZNF441 ZNF462 ZNF468 ZNF473 ZNF48 ZNF484 ZNF493 ZNF502 ZNF507 ZNF510 ZNF518A ZNF518B ZNF524 ZNF529 ZNF536 ZNF551 ZNF559 ZNF562 ZNF564 ZNF568 ZNF576 ZNF605 ZNF607 ZNF608 ZNF613 ZNF614 ZNF615 ZNF619 ZNF628 ZNF638 ZNF644 ZNF646 ZNF652 ZNF675 ZNF678 ZNF691 ZNF692 ZNF700 ZNF721 ZNF726 ZNF74 ZNF747 ZNF75A ZNF76 ZNF77 ZNF776 ZNF780A ZNF784 ZNF789 ZNF79 ZNF800 ZNF823 ZNF837 ZNF92 ZNFX1 ZNHIT2 ZNRD2 ZNRF3 ZP3 ZRSR2 ZSCAN12 ZSCAN2 ZSCAN29 ZSWIM8 ZWINT
